Gene lists read by software from the paper's tables and supplementary files (Rummagene). Names were converted to human gene symbols, whatever the organism studied; row order is not kept.

Genes (2078): AARS1 ABCA2 ABCA3 ABCA7 ABCA8 ABCC3 ABCC4 ABCC8 ABCC9 ABHD1 ABHD14A ABHD17C ABHD8 ABI2 ABI3BP ABLIM2 ABLIM3 ABTB1 ACAP1 ACLY ACOT12 ACOT9 ACSL1 ACSL4 ACSS2 ACTL6B ADA2 ADAM20 ADAM28 ADAM29 ADAMTS6 ADARB2 ADCY2 ADD2 ADGRB3 ADGRE5 ADGRF1 ADGRF3 ADGRG1 ADGRG2 ADGRG4 ADGRL1 ADGRV1 ADH1C ADRA1B AGBL4 AGFG2 AGR3 AGTR1 AHDC1 AHI1 AHNAK AJM1 AK7 AKAP1 AKAP11 AKAP17A AKAP19 AKR1B1 AKT3 ALAD ALDH1A2 ALPK1 ALPK3 AMBP AMD1 AMER3 AMIGO2 ANGPTL3 ANK1 ANK2 ANKDD1B ANKRD13B ANKRD30B ANKRD44 ANKRD50 ANKRD52 ANKS1B ANO7 ANO9 ANOS1 ANTXR2 ANXA7 AP1AR AP2M1 AP3B2 AP3S1 APBA1 APBA2 APBB1 APLP1 APOBR APOD APOH AQP10 ARAP2 ARFGAP1 ARFGEF3 ARHGAP10 ARHGAP21 ARHGAP25 ARHGAP27 ARHGAP30 ARHGAP31 ARHGAP33 ARHGAP45 ARHGAP5 ARHGAP9 ARHGDIB ARHGEF10L ARHGEF19 ARHGEF26 ARHGEF40 ARHGEF9 ARID5B ARL10 ARL14 ARL3 ARL4D ARMCX1 ARMCX2 ARMH1 ARNT2 ARPP19 ARSJ ARVCF ASB16 ASB4 ASGR1 ASIC5 ASPHD1 ASPRV1 ASS1 ASTN2 ASXL2 ATAD2 ATAD3C ATCAY ATF3 ATF4 ATG16L2 ATP10B ATP1A3 ATP1B2 ATP6AP1 ATP6V0C ATP6V0E2 ATP6V1B2 ATP6V1G1 ATP9A AVPR1B B3GAT1 B3GAT2 B4GALNT3 BACE1 BAIAP2 BAIAP3 BANK1 BAZ1A BAZ2A BBX BCAM BCAN BCAR3 BCL10 BCL2 BCL2A1 BCL7A BCL9 BCOR BDNF BEAN1 BEND5 BEND7 BEST1 BEX1 BEX2 BEX3 BEX4 BEX5 BICD1 BICDL1 BICRAL BIN1 BIN2 BLK BLOC1S2 BMERB1 BMP8B BNIP2 BRAT1 BRSK1 BRSK2 BSN BSPRY BTK BTNL2 C14orf132 C16orf54 C16orf96 C1QL3 C1orf116 C1orf21 C1orf56 C2 C21orf140 C2CD4C C2orf81 C4orf50 C5 C6orf141 C8A C8B CA11 CA12 CA14 CACNA1B CACNA1C CACNA1D CACNA1H CACNA2D1 CACNG4 CADM4 CADPS CALB1 CALB2 CALCR CALD1 CALY CAMK1D CAMK2B CAMK2G CAMK2N2 CAMK4 CAMTA1 CAND2 CAP1 CAPN3 CAPN8 CAPN9 CARD11 CARMIL3 CARTPT CASKIN1 CASP1 CASP5 CASQ2 CASR CAV2 CBARP CBL CBLN4 CBX3 CBX5 CBX6 CBX7 CCDC14 CCDC148 CCDC149 CCDC158 CCDC181 CCDC184 CCDC188 CCDC24 CCDC33 CCDC74B CCDC86 CCDC88B CCDC92 CCL20 CCL21 CCL28 CCL8 CCNJL CCNP CCR7 CCR9 CCSER2 CD163L1 CD180 CD19 CD1C CD2 CD22 CD226 CD27 CD300A CD300E CD37 CD3D CD3E CD3G CD48 CD52 CD53 CD55 CD6 CD69 CD79A CD79B CD82 CD8A CD8B CDC42EP3 CDCA7 CDH10 CDH22 CDH3 CDH6 CDHR3 CDK10 CDK14 CDK3 CDK5R2 CDKL2 CDO1 CDPF1 CDS2 CEBPB CECR2 CELA2A CELA3A CELA3B CELF3 CELF4 CELSR2 CELSR3 CEP126 CEP15 CEP170B CEP41 CEP97 CERKL CES4A CETN2 CFAP20DC CFAP251 CFAP300 CFAP418 CFAP43 CFAP70 CFTR CGNL1 CHAD CHD2 CHD5 CHGA CHGB CHI3L1 CHML CHODL CHRM2 CHRM3 CHRNA3 CHRNB2 CHST9 CIRBP CIROZ CITED1 CKB CKLF CKMT2 CKS1B CLCN4 CLDN5 CLDN7 CLEC17A CLEC2D CLEC3A CLGN CLIP3 CLOCK CLPB CLPS CLPTM1 CLSTN2 CLSTN3 CLU CMTM8 CNGA3 CNIH2 CNPY4 CNTFR CNTN2 CNTN3 CNTNAP5 COL25A1 COLEC10 COQ10A COQ8A COQ9 CORO1A COTL1 CPA1 CPB1 CPE CPEB1 CPLX1 CPLX2 CPNE4 CPT1C CR2 CRACR2A CRB1 CRB2 CREBL2 CRISPLD1 CRMP1 CRTC1 CRTC2 CRY2 CRYBA2 CRYBG3 CRYM CSMD1 CSMD2 CSPG5 CSRNP3 CST7 CTNNA2 CTNNBIP1 CTNND2 CTPS1 CTRB1 CTRB2 CTTNBP2 CTXN1 CTXND1 CUEDC1 CXCL10 CXCL9 CXCR1 CXCR4 CXXC4 CYB5B CYB5D2 CYFIP2 CYP24A1 CYP2A6 CYP46A1 CYP4F12 CYP4F3 CYSTM1 CYTH4 CYTIP DACH1 DACH2 DACT2 DAGLA DAPK1 DAPP1 DBNDD1 DCHS2 DCLK3 DCX DDIT4 DDN DDX25 DDX3Y DEF6 DEFA6 DEK DENND1C DENND2A DENND2D DENND6B DEPP1 DEUP1 DGAT2 DGKA DGKD DHRS4L2 DHX30 DHX57 DIO1 DIPK1B DIPK2A DIRAS3 DISP2 DISP3 DLG2 DLG4 DLG5 DLGAP3 DLK1 DLL1 DMRTA1 DMRTC1 DMRTC1B DMTN DNAH12 DNAH14 DNAH17 DNAI1 DNAI7 DNAJB11 DNAJB2 DNAJC12 DNAJC18 DNAJC6 DNAL1 DNALI1 DNER DNM1 DNM2 DNM3 DOC2A DOC2B DOCK10 DOCK2 DOK6 DPP10 DPP6 DPP7 DPT DPYSL2 DR1 DRD5 DSCAM DSCAML1 DTD1 DTNB DUSP1 DUSP14 DUSP26 DUSP3 DUSP5 DYNC1I1 DYNC2H1 DYNLT1 DYRK3 DZIP3 ECE2 ECHDC3 ECM1 EDA EEF1A2 EEPD1 EFCAB6 EFNA5 EFNB2 EFNB3 EFR3B EGFR EGR1 EHBP1 EHD4 EID1 EIF1AY EIF4E2 EIF4G1 ELAPOR1 ELAPOR2 ELAVL3 ELAVL4 ELF2 ELL2 ELMOD1 ELOVL2 ELOVL4 ELP1 EML5 EML6 EMP2 ENAM ENDOD1 ENGASE ENO2 ENPP2 ENPP5 ENPP6 EPB41L1 EPB41L2 EPHA10 EPHA2 EPHA7 EPHB1 EPHX3 EPOR ERC1 EREG ERI3 ERICH3 ERICH5 ERICH6B ERMAP ERN2 ERO1B ERRFI1 ERV3-1 ESR1 ETNK2 ETS1 ETS2 ETV5 EXT1 EXT2 EXTL1 EYA2 F10 F5 F7 FAIM2 FAM120C FAM124A FAM131C FAM135A FAM135B FAM167A FAM168A FAM169A FAM171A2 FAM171B FAM177B FAM181B FAM184A FAM222A FAM228B FAM229B FAM234B FARP1 FASN FAT1 FAXDC2 FBLL1 FBLN2 FBLN7 FBRSL1 FBXL12 FBXL16 FBXL2 FBXL7 FBXO17 FBXO2 FBXO41 FBXO44 FCAMR FCER2 FCMR FCRL1 FCRL2 FCRL3 FCRL4 FCRL5 FCRLA FER1L5 FER1L6 FERMT3 FEV FGA FGD2 FGD3 FGD5 FGF12 FGF13 FGF14 FGF17 FGFBP3 FGFRL1 FGL2 FHL2 FHOD1 FKBP8 FLG FLYWCH2 FMN2 FOLH1 FOS FOSB FOXA1 FOXD1 FOXO6 FOXP4 FPGT-TNNI3K FRMD4A FRMD8 FRRS1L FRY FRYL FSBP FSD1L FSIP1 FSTL4 FTCD FUT6 FXYD2 FYB1 FYRD1 FZD3 FZD7 G6PC1 GAB1 GABBR2 GABRA2 GABRB3 GABRQ GADD45A GADD45B GAK GALNT10 GALNT13 GAMT GAP43 GARIN1A GARIN1B GAS2L3 GCH1 GCK GCNT2 GDAP1 GDI1 GFOD2 GFRA3 GGA2 GGNBP2 GHSR GIMAP1 GIMAP5 GIMAP7 GIPR GJD2 GLDC GLIS2 GLIS3 GLRA3 GLS2 GLT1D1 GMIP GNA12 GNA13 GNAI1 GNAI2 GNAL GNAO1 GNAS GNAZ GNB5 GNG4 GOLGA8B GOLGA8M GOLGA8Q GOLGA8T GPALPP1 GPAT4 GPBAR1 GPCPD1 GPLD1 GPM6A GPM6B GPR135 GPR158 GPR171 GPR173 GPR179 GPR183 GPR27 GPR62 GPRIN1 GRAMD2A GRAP2 GRB10 GREB1L GRIA2 GRIA3 GRIK3 GRIK4 GRIK5 GRIN1 GRIN2C GRIP2 GRK3 GRSF1 GSTM3 GSTO2 GTF2IRD1 GTF3C1 GULP1 GXYLT2 H1-10 H2BC21 H3C4 H4C1 H4C5 HAAO HABP4 HAND1 HAND2 HBA1 HBA2 HBB HBEGF HCN2 HCN4 HDAC4 HDAC5 HDAC9 HDGFL3 HECA HECW2 HES1 HIPK2 HIVEP3 HK2 HLA-DOB HLA-DQA1 HLA-DQB2 HLA-DRA HLA-DRB5 HLA-F HLTF HMGN3 HOMER2 HOPX HOXA4 HOXB3 HOXB5 HOXB6 HOXB7 HOXB8 HOXB9 HPN HPR HPSE HRH2 HS3ST4 HS6ST1 HS6ST3 HSD17B14 HSF4 HSP90B1 HSPA1A HSPA4 HSPA4L HSPB7 HYDIN ICA1L ICAM1 ICAM2 IDS IER3 IFI27 IFT140 IFT22 IFT80 IFT81 IGFL4 IGFN1 IGLL5 IKZF3 IL18 IL24 IL36R IL7R ILF2 IMPG1 IMPG2 INA INPP5D INSM1 INTS3 IQCH IQSEC1 IQSEC2 IQSEC3 IRAG1 IRF2BP1 IRF2BPL IRF4 ISLR2 ISYNA1 ITGA1 ITGA7 ITGA8 ITGAE ITGAL ITGBL1 ITIH1 ITIH4 ITK ITLN2 ITPR1 IVNS1ABP IYD JAG1 JAK3 JAKMIP2 JAML JAZF1 JCAD JCHAIN JMY JPH3 JPH4 KATNAL1 KBTBD6 KCNA4 KCNB1 KCNB2 KCNC1 KCNC3 KCNE4 KCNG3 KCNH2 KCNH6 KCNIP1 KCNJ10 KCNJ11 KCNJ16 KCNJ2 KCNJ3 KCNJ6 KCNK10 KCNK13 KCNK3 KCNMB2 KCNN2 KCNS3 KCTD2 KCTD21 KCTD6 KDELR2 KDM1A KDM3B KDM5D KDM7A KDSR KHDRBS3 KIAA0232 KIAA0319 KIAA1549 KIAA1586 KIDINS220 KIF12 KIF13A KIF1A KIF26B KIF3A KIF3C KIF5A KIF5C KIRREL2 KIRREL3 KLB KLC2 KLF3 KLHDC9 KLHL1 KLHL21 KLHL29 KLHL3 KLHL5 KLHL6 KLK2 KLK3 KLRK1 KNDC1 KPNA5 KPNA6 KRABD3 KRT40 KRTAP5-5 KSR2 L3MBTL2 LAPTM4B LAPTM5 LAX1 LCK LCP1 LCP2 LDHA LDHC LDLR LDOC1 LGALS9 LGI3 LHFPL4 LIMD1 LIMD2 LIMK2 LIX1L LMBR1L LMCD1 LMX1A LMX1B LONRF2 LPCAT1 LPIN3 LPP LRIG1 LRP11 LRP1B LRP8 LRRC10B LRRC20 LRRC24 LRRC4 LRRC42 LRRC49 LRRC4B LRRC56 LRRC75B LRRIQ1 LRRK1 LRRTM1 LSM4 LSP1 LTB LTBP3 LTF LY6G5C LY6H LYRM7 LYSMD2 LYZ LZTS1 MAB21L4 MACROH2A2 MADD MAGED2 MAGEE1 MAGEF1 MAGIX MAL MALT1 MAMLD1 MANEAL MAP1A MAP1B MAP2 MAP3K12 MAP3K4 MAP3K6 MAP3K8 MAP4K1 MAP6 MAP7D2 MAP9 MAPK10 MAPK14 MAPK1IP1L MAPK4 MAPK8IP1 MAPK8IP2 MAPKAPK2 MAPRE3 MAPT MARCHF1 MARCHF11 MARCHF3 MARCHF4 MARCKSL1 MARK1 MASP2 MAST1 MAST4 MATCAP2 MATR3 MBD2 MBD3L2 MBD3L2B MBD3L3 MBD3L4 MBD3L5 MBNL1 MBOAT2 MBP MBTPS2 MCAM MCF2L2 MCOLN3 MCU MDC1 MDH1B ME1 MEAF6 MECOM MECP2 MED12L MED14 MEGF6 MEGF8 MEGF9 MELTF MEMO1 MERTK MET METRN METRNL MFNG MFRP MFSD6 MGAT4C MGST1 MICA MICU2 MICU3 MID1 MMD2 MMP16 MN1 MNMIP1 MNX1 MOAP1 MOB1B MOK MORN4 MPP2 MPV17L MRFAP1L1 MRPL50 MRPL57 MRPS26 MSI2 MT1H MTCL2 MTCL3 MTMR7 MTSS1 MUC13 MUC4 MYEF2 MYH10 MYL12A MYLIP MYO15A MYO19 MYO1B MYO1C MYO5A MYOM1 MYOM3 MYT1 MYT1L MYZAP MZB1 NAA40 NAALADL2 NACAD NAIP NALCN NALF1 NALF2 NAMPT NANOS1 NAP1L2 NAP1L3 NAP1L5 NAT14 NAV1 NAV2 NAV3 NBEA NBPF14 NCAM2 NCDN NCR3LG1 NDRG4 NDST3 NDUFA12 NEBL NECAB1 NECTIN1 NECTIN3 NEK3 NENF NEURL1 NEUROD1 NEXMIF NFASC NFATC1 NFKB2 NHS NIN NINL NISCH NKX2-2 NLGN1 NLRC3 NLRP1 NME7 NMNAT2 NOL4 NOPCHAP1 NOSTRIN NOTCH1 NOTCH2 NOVA1 NOVA2 NPC1 NPC1L1 NPDC1 NPHP1 NPHS1 NPM2 NPTXR NPW NPY4R2 NRARP NRCAM NRG2 NRGN NRIP2 NRP2 NRSN1 NRSN2 NRXN1 NSUN4 NT5C1B NTN5 NTNG1 NUCKS1 NUDT3 NUGGC NUP85 NUTM2B NUTM2E NXPE1 NXPE3 NYAP1 NYNRIN OBSCN ODAD4 OFD1 OGDHL OLIG2 ONECUT2 OPCML OR51E1 OSBP2 OSBPL3 OSBPL5 OSBPL8 OSR2 OTUB2 OXCT1 OXER1 OXR1 OXTR P2RX1 P2RY8 P3H3 PACRG PACSIN1 PAK3 PAK5 PAM PAPSS1 PAPSS2 PAQR5 PAQR7 PARM1 PARP1 PARVG PATZ1 PAX5 PAXBP1 PBX3 PBXIP1 PCBD2 PCBP3 PCDH11Y PCDHA10 PCDHA11 PCDHA12 PCDHA5 PCDHA6 PCDHA7 PCDHA8 PCDHA9 PCDHAC1 PCDHAC2 PCDHB1 PCDHB10 PCDHB12 PCDHB13 PCDHB14 PCDHB15 PCDHB16 PCDHB5 PCDHB8 PCDHB9 PCDHGA1 PCDHGA2 PCDHGA3 PCDHGA4 PCDHGA5 PCDHGA7 PCDHGA8 PCDHGA9 PCDHGB1 PCDHGB3 PCDHGB4 PCDHGB5 PCLO PCNX2 PCSK1 PCSK1N PCSK2 PDE10A PDE4B PDE4DIP PDGFA PDZD4 PEG10 PEG3 PELI1 PELI3 PEX13 PEX5L PFKFB2 PFKM PFN1 PGAM2 PGAP4 PGBD5 PGGHG PHACTR1 PHACTR3 PHC1 PHC2 PHF2 PHF21A PHF21B PHF24 PHIP PHLDA2 PHLDB1 PHLDB2 PHOX2B PHYKPL PI15 PIAS3 PIGZ PIK3AP1 PIK3R3 PIM1 PIP4K2B PITX2 PJA1 PKIA PKN1 PLA1A PLA2G2A PLA2G2D PLA2G4B PLAAT1 PLAAT3 PLAUR PLCB2 PLCE1 PLCXD3 PLD5 PLEKHA2 PLEKHA6 PLEKHB1 PLEKHG1 PLEKHG3 PLEKHG4B PLEKHG5 PLEKHG6 PLEKHM3 PLIN4 PLK3 PLN PLPP3 PLPPR1 PLPPR2 PLPPR4 PLXNC1 PMEPA1 PMFBP1 PMP22 PNLIP PNLIPRP1 PNMA1 PNMA2 PNMA8A PNMT PNOC PNPLA7 POC1B PODXL2 POLE POLR2M POMGNT2 PORCN POSTN POTEJ POU2AF1 POU2F3 PP2D1 PPARGC1A PPFIA2 PPFIBP1 PPL PPM1E PPM1H PPM1L PPP1R14C PPP1R15A PPP1R16A PPP1R16B PPP1R1A PPP1R37 PPP2CB PPP3CB PPP4R4 PRDM11 PRDX2 PREPL PREX1 PRKAA2 PRKAB1 PRKCB PRKCG PRKCQ PRKG1 PRLHR PRM2 PRMT6 PROC PRODH2 PROX1 PRPF19 PRPF40B PRPS1 PRR18 PRR7 PRRC2A PRRT1 PRRT3 PRSS23 PRSS50 PSD PSD3 PSTPIP1 PTCD1 PTGS2 PTK7 PTP4A1 PTPN13 PTPN20 PTPN22 PTPRC PTPRCAP PTPRH PTPRN PTPRN2 PTPRO PTPRT PXDC1 PYGO2 PYY QDPR QPCT RAB13 RAB26 RAB27A RAB32 RAB36 RAB39B RAB3B RAB3C RAB3D RAB6B RAB9B RAC2 RADX RAI1 RAI2 RALGPS2 RAMP1 RANBP6 RAP1B RAP1GAP RAP1GAP2 RAPGEF3 RAPGEF4 RASA2 RASA4 RASAL2 RASAL3 RASD1 RASEF RASGEF1B RASGRP1 RASSF1 RASSF10 RASSF3 RASSF8 RBFOX1 RBM12 RBM6 RBP3 RCAN2 RCAN3 RCSD1 RDH11 RDH12 RDX REC8 REG1A REG3A REG3G REPS2 RERGL RESF1 REST RET REV3L RFX3 RFX6 RGL3 RGN RGS1 RGS11 RGS17 RGS22 RGS4 RGS5 RGS7 RGS7BP RHBDF2 RHNO1 RHOBTB1 RHOBTB2 RHOH RHPN2 RIIAD1 RIMBP2 RIMKLA RIMS1 RIMS2 RIMS4 RIN2 RIPOR2 RMDN2 RND2 RND3 RNF103 RNF144A RNF157 RNF180 RNF186 ROBO2 ROBO3 ROR1 ROS1 RPA2 RPRD2 RPRML RPS4Y1 RPS6KL1 RRAGC RRAGD RRN3 RSF1 RSPH14 RTBDN RTL5 RTL8B RTN1 RTN2 RTN4RL1 RTP4 RUNDC3A RUNX1T1 RUNX3 RXFP4 RYR2 S100A8 S100PBP SACK1H SALL2 SAMD14 SAMD15 SAP30BP SARM1 SASH3 SCAMP1 SCAMP4 SCARB1 SCG2 SCG3 SCG5 SCGN SCML1 SCML4 SCN2A SCN3A SCN5A SCN7A SCN8A SCRN1 SCUBE3 SCYL2 SDC2 SDK1 SDK2 SEC14L5 SEC14L6 SEC61A1 SELENON SEMA3E SEMA4F SEMA6A SEMA7A SEPTIN3 SEPTIN5 SEPTIN8 SERPINA10 SERPINE2 SERPINF2 SERPINI1 SETX SEZ6 SEZ6L2 SFI1 SFN SFTPD SGO1 SGSM1 SH2D3A SH2D6 SH3BP2 SH3BP5 SH3D19 SH3GL2 SH3RF1 SH3TC1 SHISA6 SHROOM2 SHTN1 SIGLEC15 SIK2 SIPA1L1 SIPA1L2 SIRAL1 SLA SLAIN1 SLAMF6 SLC10A2 SLC10A3 SLC12A5 SLC13A1 SLC16A2 SLC16A9 SLC18A1 SLC19A1 SLC1A5 SLC20A1 SLC22A17 SLC22A5 SLC23A2 SLC25A27 SLC25A35 SLC26A3 SLC29A4 SLC2A2 SLC2A3 SLC2A9 SLC35A3 SLC35F3 SLC35G2 SLC36A4 SLC38A11 SLC38A3 SLC38A4 SLC39A8 SLC41A1 SLC44A2 SLC45A1 SLC45A2 SLC52A3 SLC5A8 SLC6A15 SLC6A17 SLC7A14 SLC7A2 SLC7A8 SLC8A2 SLC9A7 SLC9B1 SLC9B2 SLCO2A1 SLFN11 SLFN5 SLITRK3 SMAGP SMARCA1 SMC6 SMIM1 SMOC1 SMPX SMURF2 SMYD1 SNAP25 SNAP91 SNAPC2 SNCB SNCG SNPH SNRPN SNTG1 SOBP SOCS3 SOCS6 SORBS2 SORCS2 SOX12 SOX13 SP140 SPACA9 SPAG16 SPAG8 SPATA7 SPDYE2 SPDYE3 SPDYE6 SPN SPOCK1 SPOCK2 SPRED3 SPRY2 SPRYD3 SPTB SPTBN2 SPTBN4 SRCIN1 SRGAP3 SRRM3 SRSF12 SSBP2 SSBP4 SSTR2 SSTR5 ST18 ST20-MTHFS ST6GALNAC4 ST6GALNAC5 ST8SIA3 ST8SIA4 STAB1 STARD10 STARD5 STING1 STK17A STK26 STK32A STK38 STK38L STK39 STMN2 STMN3 STON2 STPG3 STRBP STRN STUM STX1A STX3 STXBP1 STXBP5L STXBP6 SULT4A1 SUSD4 SV2A SV2C SVOP SYCN SYN1 SYN2 SYN3 SYNE4 SYNGR1 SYNM SYP SYT1 SYT11 SYT13 SYT14 SYT16 SYT17 SYT3 SYT4 SYT5 SYT7 TAC1 TAF9B TAGAP TAGLN3 TANC1 TAP1 TAS2R3 TBC1D10C TBC1D24 TBC1D25 TBC1D4 TBCB TBL1X TCEAL2 TCEAL3 TCEAL5 TCEAL6 TCIM TCL1A TCTN1 TCTN2 TDRD6 TDRKH TDRP TEAD1 TEDC1 TENM4 TERF2IP TFEB TFEC TFG TGFBR1 TGFBR2 TGFBR3 TGIF1 TGM3 THBS1 THEM5 TIMELESS TINCR TLCD3B TLCD5 TLE1 TLE5 TLR10 TLR6 TM9SF4 TMC6 TMC8 TMCC1 TMCC2 TMED10 TMED5 TMED8 TMEM106C TMEM107 TMEM108 TMEM109 TMEM131L TMEM132B TMEM144 TMEM151A TMEM151B TMEM17 TMEM170B TMEM171 TMEM178B TMEM179 TMEM184A TMEM196 TMEM236 TMEM53 TMEM61 TMEM63A TMEM63C TMEM9 TMF1 TMOD2 TMPRSS2 TMPRSS4 TMSB4Y TMTC1 TMX3 TMX4 TNFAIP2 TNFAIP8 TNFRSF10A TNFRSF10B TNFRSF11B TNFRSF13B TNFRSF13C TNFRSF1A TNFRSF25 TNFRSF9 TNFSF18 TNK2 TNNI1 TNR TOLLIP TOMM40L TOMM7 TOR4A TP53BP1 TPBGL TPCN1 TPH1 TRABD2A TRAF1 TRAF3IP3 TRAF4 TRAF5 TRAM1L1 TRAPPC8 TRIB1 TRIM2 TRIM22 TRIM31 TRIM46 TRIM68 TRIM9 TRNP1 TRO TRPA1 TRPC1 TRPM2 TRPM3 TRPS1 TRPV6 TSPAN11 TSPAN17 TSPAN7 TSPYL1 TSPYL2 TSPYL4 TSPYL5 TSR2 TTBK1 TTBK2 TTC23L TTC39A TTC6 TTC8 TTLL10 TTLL2 TTLL6 TTR TUB TUBA1C TUBB4B TUSC3 TXK TXLNA UACA UAP1L1 UBD UBE2E2 UBE2QL1 UBXN7 UCHL1 UGCG ULK3 UNC119B UNC13A UNC5D UNC79 UNC80 UNC93B1 UPP2 USH2A USP11 USP13 USP15 USP2 USP22 USP27X USP43 USP44 USP5 USP51 USP9Y UTY VAMP2 VAT1L VEZF1 VGF VIP VLDLR VMP1 VPREB3 VPS37A VPS37B VPS37D VSTM2A VSTM2L VTN VWA5B2 WASF1 WASF3 WDFY3 WDFY4 WDR17 WDR19 WDR31 WDR35 WDR54 WEE1 WFS1 WHRN WIPI1 WNK3 WNT4 WSB1 XCL1 XKR7 XRCC1 XYLT1 YAP1 YBX2 YBX3 YES1 YWHAB ZAP70 ZBED3 ZBED8 ZBP1 ZBTB16 ZBTB18 ZBTB32 ZBTB4 ZBTB41 ZC2HC1A ZC3H12A ZC3H12C ZCCHC3 ZDBF2 ZFC3H1 ZFHX2 ZFHX3 ZFP36L1 ZFP36L2 ZFR2 ZFY ZIM2 ZMAT1 ZMAT2 ZMYM3 ZMYM4 ZMYND15 ZNF117 ZNF157 ZNF274 ZNF280B ZNF287 ZNF302 ZNF329 ZNF365 ZNF382 ZNF385B ZNF428 ZNF467 ZNF483 ZNF503 ZNF512 ZNF512B ZNF557 ZNF566 ZNF569 ZNF570 ZNF582 ZNF618 ZNF626 ZNF672 ZNF689 ZNF69 ZNF703 ZNF709 ZNF71 ZNF711 ZNF726 ZNF727 ZNF76 ZNF761 ZNF772 ZNF777 ZNF793 ZNF835 ZNF846 ZNF85 ZNF853 ZNF860 ZNG1E
Column: hmg-2021-ce-00288_aavikko_supplementary_table_7_revised_ddab206.xlsx-Supplementary_Table_7-Unnamed_7
Caption: whereas CFTR expression was slightly decreased (log2 fold change: −0.84, FDR adj. P-value: 0.0028; **Supplementary Material, Table S7**)  Click here for additional data file

Genes (70): AASS ANKRD7 ASB15 ASZ1 ATXN7L1 BCAP29 CADPS2 CAPZA2 CAV1 CAV2 CBLL1 CCDC71L CDHR3 CFTR COG5 CPED1 CTTNBP2 DLD DNAJB9 DOCK4 DUS4L FAM3C FEZF1 FOXP2 GPR22 GPR85 HBP1 HYAL4 IFRD1 IMMP2L ING3 IQUB KCND2 LAMB1 LAMB4 LMOD2 LRRN3 LSM8 LSMEM1 MDFIC MET NAMPT NDUFA5 NRCAM PIK3CG PNPLA8 PPP1R3A PRKAR2B PTPRZ1 RNF133 RNF148 SAMTOR SLC13A1 SLC26A3 SLC26A4 SMIM30 SPAM1 ST7 SYPL1 TAS2R16 TES TFEC THAP5 TMEM168 TMEM229A TSPAN12 WASL WNT16 WNT2 ZNF277
Column: hmg-2021-ce-00288_aavikko_supplementary_table_6_revised_ddab206.xlsx-Supplementary_Table_6-Unnamed_7
Caption: (log2 fold change: −1.1, FDR adj. P-value: 0.060) and ASZ1 expression was not detected (**Supplementary Material, Table S6**)  Click here for additional data file

Paper: PMC8643507
